Paper: PMC7153548
Gene lists read by software from the paper's tables and supplementary files (Rummagene). Names were converted to human gene symbols, whatever the organism studied; row order is not kept.

Column: kepi-15-04-1695332-s001.docx-0-Supplementary_Table_1_-_Correlation_association_between_epigenetic_enzyme_expression_total_5hmC_content_across_NDRI_breast_tissues
Caption: Supplemental Material
Genes (6): DNMT1, DNMT3A, DNMT3B, TET1, TET2, TET3

Column: kepi-15-04-1695332-s002.xlsx-SD1-Unnamed_3
Caption: Supplemental Material
Genes (1239): AAGAB, AAR2, AARS2, ABAT, ABCA4, ABHD15, ABHD6, ACACB, ACBD6, ACER3, ACSF2, ACSL1, ACSS1, ACTN3, ACTN4, ACVR2A, ADAM19, ADAMTS10, ADAMTS3, ADAMTS7, ADCY1, ADCY4, ADCY5, ADCY9, ADGRA2, ADGRB2, ADGRF5, ADGRL2, ADIPOR2, ADM, ADNP2, AFF1, AFF4, AFG1L, AGBL2, AGO1, AGO4, AGPAT4, AHDC1, AHR, AJUBA, AKAP1, AKNA, AKR1E2, ALDH1A3, ALDH2, ALG14, ALKBH3, ALS2CL, ALX4, AMBRA1, AMFR, AMN, AMOTL2, ANAPC16, ANGPT1, ANKAR, ANKRD11, ANKRD44, ANKS1A, ANKS1B, ANO8, ANP32B, ANTXRL, AP3S1, AP4S1, APEH, APOD, APOE, APPBP2, AQP5, ARAP1, ARF5, ARHGAP10, ARHGAP22, ARHGAP29, ARHGAP31, ARHGDIB, ARHGEF10, ARHGEF10L, ARHGEF12, ARID2, ARID3A, ARID5A, ARID5B, ARIH1, ARIH2, ARL15, ARL2, ARL8A, ARMC9, ARMH3, ARPC1B, ARPC3, ARPP19, ARRDC1, ARRDC2, ARSG, ARSJ, ARVCF, AS3MT, ASAP1, ASB8, ASCC1, ATAD2B, ATAT1, ATF7IP, ATG4D, ATG5, ATP10D, ATP5MK, ATP6V0C, ATP6V0E1, ATP8B1, ATP8B3, ATP9B, AVIL, AVPI1, B3GALNT2, B3GALT4, BAHCC1, BAHD1, BASP1, BBLN, BCAR3, BCL2, BDH2, BEST4, BFSP1, BHLHE40, BIN2, BIN3, BLTP1, BLVRA, BMAL2, BMI1, BMPR1A, BRD1, BTBD19, BTBD2, BTD, BTN3A2, BUB1B, C10orf95, C1GALT1, C1orf21, C22orf15, C2CD2, C5AR2, C5orf34, C9orf50, CABCOCO1, CACHD1, CALHM3, CAMSAP2, CAMTA1, CAPN12, CAPN2, CAPZA2, CAPZB, CARS2, CATIP, CAVIN1, CAVIN2, CBR4, CBX5, CCDC117, CCDC150, CCDC186, CCDC57, CCDC6, CCDC71, CCDC85C, CCDC90B, CCDC97, CCDC9B, CCM2L, CCN5, CCNP, CCSER2, CD38, CD81, CDC42EP5, CDH23, CDIN1, CDIP1, CDK15, CDK2AP1, CDKAL1, CDKN1B, CELF1, CENPW, CEP152, CFAP20, CGAS, CHCHD6, CHCT1, CHD1L, CHD4, CHD6, CHI3L1, CHIC2, CHPF, CHRD, CHRNB1, CHST11, CHST12, CHSY1, CHSY3, CIMAP1C, CITED4, CLEC3B, CLIC4, CLINT1, CLMN, CLOCK, CLTC, CMIP, CNIH1, CNNM4, CNOT6L, COA1, COL16A1, COLGALT1, COMMD3, COMTD1, COQ8A, CORIN, CORO2B, COX7A1, CP, CPEB3, CPEB4, CPLX1, CPNE2, CPNE9, CPQ, CRADD, CREB3L2, CRIM1, CRIP2, CRLF3, CRY1, CSGALNACT2, CSRNP1, CTNNA1, CTPS1, CTSZ, CUBN, CUL3, CUL9, CXCL2, CXXC5, CYP26B1, CYP2F1, CYRIA, CYSTM1, CYTH3, DAB2, DAB2IP, DAP, DAPK1, DAPK2, DARS1, DBN1, DBR1, DCBLD1, DCBLD2, DCK, DCP1B, DCP2, DCTN2, DCTPP1, DDX24, DDX5, DDX59, DDX6, DECR1, DEGS2, DENND6B, DERA, DEXI, DHRS13, DHRS3, DHRS7B, DHX29, DHX32, DHX9, DICER1, DIP2B, DIP2C, DLEU7, DMWD, DNAH7, DNAJB6, DOCK4, DOCK6, DOCK7, DOK4, DORIP1, DPYSL3, DUS2, DUSP3, DUSP7, DYM, DYNC1I2, DYNLRB1, E2F2, E2F3, ECHDC2, EEF2K, EEFSEC, EEIG2, EEPD1, EFCAB12, EFCC1, EFHD2, EGR3, EHBP1L1, EHD1, EHD4, EIF2AK4, EIF4G3, ELF1, ELK3, ELL3, ELMO3, ELP3, EMILIN2, EML5, EMP2, EMP3, ENDOD1, ENO1, EP300, EP400, EPAS1, EPB41L5, EPC1, EPDR1, EPHA1, EPHB3, EPHB6, EPS15, EPS8, ERGIC1, ERI3, ERICH6, ERN1, ERO1B, ERRFI1, ESRP2, ETFBKMT, ETS1, ETS2, ETV6, EVA1C, EXOC3L4, EXOC6B, EXT1, EZR, FAH, FAM110B, FAM114A1, FAM131A, FAM171A1, FAM20B, FAM20C, FAM219B, FAM53B, FAM78A, FAM91A1, FANCC, FAXDC2, FBXL14, FBXO10, FBXO32, FCHSD1, FGD4, FGF10, FGR, FHAD1, FHIP2B, FHL2, FIG4, FITM2, FKBP9, FLOT1, FMN1, FMNL2, FNDC5, FNIP2, FOSL1, FOXJ2, FOXK1, FOXK2, FOXN3, FOXP1, FRMD4A, FRY, FSCN1, FSTL1, FSTL3, FTO, FUCA2, FURIN, FXYD7, FYCO1, FYN, GAB2, GADD45B, GAL3ST4, GALK1, GALM, GALNT2, GBE1, GCLC, GCLM, GFOD1, GGA2, GIPC3, GLO1, GLS, GMDS, GMPR, GNA12, GNAQ, GNB1, GNG12, GOLGA4, GOLIM4, GPATCH8, GPD2, GPR176, GPSM1, GPX3, GRB10, GRID1, GRIN2C, GRIN2D, GRK2, GRK5, GRK7, GSAP, GSC, GSR, GSTP1, GSTT1, GTF2E2, H1-0, H6PD, HAPSTR1, HAUS6, HDAC1, HDAC4, HDDC2, HEBP1, HECA, HECW2, HEG1, HERC1, HEXIM1, HIBADH, HIC2, HIP1, HIVEP2, HLA-DMA, HLA-E, HLX, HMGB1, HOMER3, HOXA2, HOXA4, HOXD4, HOXD9, HPS6, HRH1, HSBP1, HSD17B8, HSPA12B, HSPA2, HUS1, IAH1, IBTK, ICAM1, IDH2, IER5, IFFO2, IFI30, IFI44L, IFITM1, IFNGR1, IFNGR2, IFRD1, IGDCC4, IGF1R, IGF2R, IGFBP5, IKBKB, IL1R1, IL20RA, ILKAP, INO80E, INPP5A, IPO9, IRAK2, IRF1, IRF2, ISG20, ITGA10, ITGA2B, ITGA9, ITGB7, ITPKB, ITPR2, ITPRIP, JADE2, JARID2, JAZF1, JMJD1C, KANSL1, KAT6B, KAT7, KBTBD2, KCNA3, KCNE3, KCNK3, KCTD11, KCTD2, KCTD3, KDM4B, KDM6B, KDM7A, KIAA1217, KIF13B, KIF1C, KIF21B, KIF5B, KIF6, KIFC1, KIRREL1, KLF13, KLF2, KLF3, KLF4, KLHL20, KLHL24, KPNA2, KRABD3, KSR2, LAG3, LAMC1, LAPTM4B, LASP1, LATS2, LEKR1, LENG8, LFNG, LHFPL2, LHFPL6, LIMD1, LIMD2, LIME1, LIPC, LMCD1, LMO4, LOXL3, LPCAT1, LPGAT1, LPIN1, LPP, LRIG1, LRIG2, LRMDA, LRP5, LRRC32, LRRC73, LSM2, LTC4S, LY6G5C, LY6G6C, LYL1, LYPLAL1, LYST, MACF1, MAFK, MAML2, MAML3, MAN1A1, MAN2A1, MAP1B, MAP1LC3B2, MAP1S, MAP2K4, MAP3K1, MAP3K14, MAP3K5, MAP3K6, MAP4K2, MAP4K3, MAP6D1, MAP9, MAPK6, MAPK8IP1, MAPRE1, MB21D2, MCM3AP, MED13L, MED21, MEF2D, MELK, MEPCE, MERTK, METRNL, METTL8, MEX3C, MFHAS1, MFSD6, MGMT, MIB1, MICOS10, MIDEAS, MIDN, MIS18BP1, MLLT3, MLLT6, MLXIP, MMP14, MMP25, MMS19, MOB3A, MORN3, MPC1, MR1, MRC2, MRPL1, MRPL14, MRPS22, MRPS28, MSI2, MTA1, MTCL2, MTDH, MTF1, MTFMT, MTMR10, MTMR12, MTMR7, MTSS1, MXRA8, MYEOV, MYH10, MYLIP, MYO16, MYO1E, N4BP1, NAA15, NADK, NAMPT, NAP1L4, NAPA, NAV1, NBEAL2, NCK1, NCOA2, NDFIP1, NDST1, NDUFA12, NDUFAF1, NDUFAF6, NDUFC2, NECAB2, NEIL1, NEK4, NEK7, NFAM1, NFE2L3, NFIB, NFIC, NFIX, NFKBIA, NFKBIE, NFRKB, NIBAN1, NINJ2, NIPAL4, NLK, NLRC5, NOD2, NODAL, NOLC1, NOP14, NOTCH1, NOTCH2, NOTCH4, NR1D1, NR2C2, NRBF2, NRM, NRN1, NRSN2, NSMCE2, NT5DC3, NTAN1, NTM, NUAK2, NUDT13, NUDT14, NUMA1, NUP93, NXN, NXPH3, OAZ2, OCEL1, OGFRL1, OPN3, ORAI1, ORMDL2, OSBPL10, OSGEPL1, OTUD7A, OVOL1, OXSR1, PACS1, PADI2, PAG1, PALMD, PALS1, PANK4, PANX1, PAPLN, PAQR3, PARD3, PARP12, PARP14, PARVA, PBX1, PCGF3, PCMTD1, PCNX1, PCOLCE, PDAP1, PDE1B, PDE7B, PDIA3, PDIA6, PDK4, PDSS2, PEAK1, PELI2, PEX7, PFKP, PGGT1B, PGS1, PHC3, PHETA1, PHF19, PHF20, PHF3, PHLDA2, PHLDA3, PHLPP1, PHYKPL, PIAS1, PIEZO1, PIK3R1, PIP4K2A, PIP5K1C, PIPOX, PKD2, PKD2L2, PKN3, PLA1A, PLAAT4, PLCD1, PLCE1, PLCL1, PLEKHA2, PLEKHA7, PLEKHF1, PLEKHF2, PLEKHO2, PLGRKT, PLK2, PLOD1, PLSCR1, PLXDC2, PLXNB2, PLXND1, PNRC1, POGLUT3, POU2AF2, PPIG, PPL, PPM1E, PPM1F, PPM1H, PPP1CC, PPP2CA, PPP2R2A, PPP2R5E, PPP3CC, PPP3R1, PPP4R3A, PRDM11, PRDM6, PRELID3B, PREX1, PRICKLE2, PRIMA1, PRKAG2, PRKCA, PRKCE, PRKD1, PRKD3, PRR7, PRRC2C, PRRX2, PRSS23, PRSS48, PRTFDC1, PRXL2A, PSD3, PSMD4, PSMD6, PTEN, PTH1R, PTP4A1, PTPN14, PTPN6, PTPRG, PUSL1, PXDC1, PYM1, QPCT, QTMAN, R3HDM4, RAB14, RAB21, RAB26, RAB30, RAB31, RAB32, RAB36, RAB38, RAB40C, RAB42, RAB5A, RACK1, RAD23A, RAD23B, RAD9A, RAI1, RALA, RAP2A, RAPGEF1, RARA, RASA3, RASGEF1B, RAVER2, RB1, RBM4, RBM5, RBMS2, RCBTB1, RCBTB2, RCC1L, RCOR2, RDX, REEP3, RER1, RESF1, RFT1, RFTN1, RFTN2, RFWD3, RGL1, RGS16, RGS3, RHEB, RHOBTB2, RHOG, RIIAD1, RILPL1, RIN2, RIN3, RINL, RIPOR1, RIPOR3, RLF, RNASE8, RNF111, RNF149, RNF167, RNF169, RNF44, ROCK1, ROCK2, RORA, RPF1, RPN1, RPP21, RPS18, RPS6KA1, RSPH9, RWDD2B, RXRA, RXRB, RYBP, S100A14, S100A6, SAFB2, SAMD12, SAMD14, SAP30BP, SARAF, SBF2, SCAF8, SCAMP2, SCHIP1, SCMH1, SCNN1A, SCOC, SCUBE3, SDC2, SDE2, SEC22B, SECTM1, SEL1L3, SEMA3C, SENP5, SERGEF, SERP2, SERPINB1, SERPING1, SESN1, SETD7, SFRP2, SFT2D3, SGF29, SGK1, SH2D6, SH3BP1, SH3BP2, SH3GL1, SH3PXD2A, SH3PXD2B, SH3RF1, SH3RF3, SHANK3, SHB, SHCBP1L, SHOC2, SIAH1, SIK2, SIK3, SIPA1L1, SKAP2, SKI, SLC12A7, SLC12A9, SLC16A7, SLC17A9, SLC20A1, SLC22A4, SLC25A20, SLC27A3, SLC2A1, SLC2A10, SLC2A2, SLC35D2, SLC38A2, SLC38A9, SLC43A1, SLC43A2, SLC44A2, SLC4A1, SLC4A2, SLC4A7, SLC51A, SLC7A14, SLC7A7, SLC9A1, SLC9B2, SLFN5, SLIT3, SLK, SMAD3, SMAD7, SMCO4, SNAPIN, SND1, SNED1, SNF8, SNTB1, SNX9, SOX5, SPACA6, SPATA18, SPATA6, SPIDR, SPOCK1, SPRED2, SRGAP1, SRSF7, SRSF8, SSBP2, ST14, ST3GAL2, ST8SIA1, STAG1, STARD13, STARD9, STAT5A, STAT5B, STIM1, STK10, STK24, STK35, STK38, STK38L, STK39, STK40, STN1, STX12, STX6, STX7, SUFU, SUSD6, SUZ12, SVBP, SYDE1, SYNGAP1, SYNPO, TAB2, TAF1D, TAF3, TAGLN2, TAP1, TARBP1, TASOR, TBC1D10A, TBC1D12, TBC1D13, TBC1D22A, TBC1D8, TBC1D9, TBCA, TBCD, TBL1XR1, TBX2, TCAF1, TCF7L1, TEAD1, TEC, TENT5B, TENT5C, TESK2, TEX2, TGFBI, TGFBR3, TGIF2, THBS1, THG1L, THNSL2, THRAP3, THSD4, THUMPD1, TIMP2, TIPE2, TK2, TLR5, TM4SF1, TM9SF3, TMA16, TMC1, TMED1, TMEM101, TMEM109, TMEM131, TMEM17, TMEM184A, TMEM184B, TMEM229B, TMEM242, TMEM33, TMEM39A, TMEM50A, TMEM52, TMEM9, TMOD3, TMT1A, TNFRSF1A, TNFRSF1B, TNFSF10, TNFSF18, TNIP1, TNK2, TNKS, TNRC18, TNRC6A, TNRC6B, TNS1, TNS3, TNS4, TNXB, TOGARAM2, TOMM20L, TOP1, TOP2B, TOPORS, TP53INP2, TPCN2, TPRA1, TRA2B, TRABD2A, TRAF1, TRAPPC3, TRIB1, TRIL, TRIM22, TRIM26, TRIM31, TRIM38, TRIM52, TRIM62, TRIM68, TRIM8, TRIO, TRIP4, TRIT1, TRMT44, TRPM1, TRPM4, TRPS1, TSHZ2, TSLIG3A, TSPAN1, TSPAN13, TSPYL5, TTC21B, TTC7A, TTLL13, TTLL4, TULP1, TWIST1, TXNDC15, UBE2B, UBE2G1, UBE2N, UBE2O, UBR4, UCP2, UGCG, ULK4, UNC13D, UNC93B1, URB1, USP22, USP24, USP36, USP47, USP54, USP7, UTRN, VAMP2, VGLL4, VIM, VMP1, VOPP1, VPS37B, VPS4A, VSIG10, VSIG2, VWA7, WAC, WASF2, WDR11, WDR86, WIPF1, WNT11, WRAP73, WWC2, WWOX, XPO4, XXYLT1, YBX1, YPEL2, YWHAG, YWHAQ, ZBED3, ZBTB12, ZBTB17, ZBTB2, ZBTB3, ZBTB38, ZBTB7A, ZBTB7B, ZBTB8B, ZC3H11A, ZC3H4, ZCCHC14, ZCCHC24, ZCCHC7, ZDHHC17, ZDHHC21, ZFAND3, ZFAT, ZFPM1, ZFPM2, ZMIZ1, ZNF136, ZNF148, ZNF235, ZNF267, ZNF277, ZNF358, ZNF423, ZNF467, ZNF487, ZNF518A, ZNF532, ZNF574, ZNF589, ZNF592, ZNF593, ZNF608, ZNF697, ZNF704, ZNF710, ZNF718, ZNF827, ZNF862, ZNF91, ZNFX1, ZNRF3, ZSCAN21, ZSWIM1, ZSWIM4

Column: kepi-15-04-1695332-s002.xlsx-SD2-Supplementary_Data_2_-_Genomic_context_of_high_5hmC_CpGs_located_within_genes_containing_at_least_5_high_5hmC_CpGs
Caption: Supplemental Material
Genes (41): AFF1, ANKRD11, ARID1B, ASAP1, B3GALT4, CDH23, CHD2, CHSY1, DNMT3A, DST, FARP1, FOXO3, FOXP1, FXYD7, GNAS, GSE1, JARID2, LAG3, LPP, MAML2, MAP3K1, MBNL1, NCOR2, PBX1, RAB11FIP1, RAB32, RAD51B, RAI1, RBMS1, RBPMS, RERE, SEPTIN9, SH3RF3, SLC12A9, SPIDR, SPRED2, TBL1XR1, TGFBR2, VGLL4, ZBTB16, ZMIZ1

Column: kepi-15-04-1695332-s002.xlsx-SD7-Supplementary_Data_7_-_Normal_breast_tissue_gene_expression_data
Caption: Supplemental Material
Genes (9): DNMT1, DNMT3A, DNMT3B, RAB32, RASSF1, TET1, TET2, TET3, TWIST1
